Paper: PMC12623996
Source: Rummagene, which extracts columns of genes from supplementary tables. Genes are given as human symbols even where the study used another organism, and not in the table's order.

Column: 41420_2025_2856_MOESM9_ESM.xlsx-229_3_VS_229_NC显著性差异分析-Gene_Names
Genes (262): AASDH ACADVL ACOX1 ACSL4 ACSS2 ACTR6 ALDOA APMAP ARFGAP3 ATP5F1A ATP5F1B ATP5MG ATP5PD ATP5PO BCAP31 BLVRA BRD1 BRD8 BRF1 BRIX1 CACNA1S CALR CANX CBX3 CCT8 CDK13 CDS2 CKAP4 CLTC CMAS CNN3 CREBBP CTSD CTTN CUL4B DBI DDX21 DDX24 DKC1 DLD DPY30 DPYD ECI2 EEF1B2 EEF1D ENAH ENO1 EP300 EP400 ERH ERO1A EXOC4 FASN FAU FDPS FH FLNA FSCN1 FTSJ3 GAPDH GARNL3 GRPEL1 GSTK1 GTF2I H1-10 H1-2 H1-3 H1-4 H1-5 H2AZ1 H2AZ2 H2BC13 H2BC14 H2BC15 H2BC18 H2BC3 H2BC5 H2BC9 H3-3A H4C1 HADHA HADHB HDAC1 HIBCH HINT1 HMGA1 HMGCL HMGN1 HMGN2 HNRNPA0 HNRNPA1 HNRNPA2B1 HNRNPC HNRNPK HNRNPL HNRNPM HNRNPU HSD17B4 HSP90B1 HSPA5 HSPA8 HSPA9 HSPB1 HSPD1 HSPE1 ID1 IFI16 ING4 INTS4 ITGB1 JADE2 JUNB KAT8 KMT2C KMT2D KMT5B LDHA LDHB LGALS1 LMNA LMNB1 LMNB2 LRPPRC LRRC59 MACROH2A1 MATR3 MDC1 ME2 MEAF6 MED12 MED6 MEF2D MKI67 MLLT1 MLLT6 MRGBP MRPL47 MRPS9 MTA2 MTREX MYC MYH9 NAA10 NAA50 NAE1 NCOA2 NES NNT NOLC1 NONO NOP2 NOP58 NPM1 NSD2 NSFL1C NUCB1 NUDT21 NUP153 P4HB PAICS PARP1 PCNA PCNP PCYT1A PDHA1 PDIA3 PDIA4 PDLIM2 PEX2 PHB1 PHB2 PHF5A PLEC PLK1 PPIA PPIB PRDX1 PSMB3 PSMB7 PSMC6 PSMD1 PSMD4 PTBP1 PTMA PTMS PUF60 PYGB RAB1A RALY RANBP1 RBBP4 RBM15 RNF40 RPL11 RPL13 RPL14 RPL3 RPL34 RPL37 RPL4 RPL6 RPL7A RPN1 RPS11 RPS20 RPS25 RPS27 RPS7 RPS8 RRBP1 RRS1 RSF1 S100A10 S100A11 SARNP SELENOH SF3A1 SF3B1 SFPQ SHMT2 SIN3A SLC25A5 SLC3A2 SMARCA1 SMARCA5 SMC3 SOD1 SOD2 SON SRSF6 STAG1 STIP1 STMN1 SYNRG TASOR2 TCOF1 TCP1 THRAP3 THYN1 TMED9 TMSB10 TMSB4X TOP1 TPI1 TPR TRIM28 TYW1 UBE2V1 UBN2 UGDH VAPA VDAC1 VDAC3 VIM WBP11 XRCC5 XRCC6 YWHAG YWHAQ YWHAZ ZFR ZNHIT1

Column: 41420_2025_2856_MOESM9_ESM.xlsx-229_3_VS_229_NC有无差异分析-Gene_Names
Genes (141): ACAA2 ACAT1 ALDH1A3 ANXA5 AQR ARHGDIA ATP5F1A ATP5F1E ATP5MF ATP5PF BOD1L1 BRD4 BRD8 CANX CCT2 CDC42 CDK5 CISD1 CLPP CLTC CLU CNBP CTDP1 CTNNBL1 CTTN CXXC1 DDX18 DDX5 DIAPH1 DOCK7 EAF1 EEF1G EIF3D EIF4B ENO1 FH FLNA G6PD GANAB GLI3 GOLGA3 H1-10 HK1 HSD17B12 HSP90AA1 HSP90B1 HSPA9 HSPD1 JPT2 KHSRP KMT2C LMNB1 MAGED2 MAML1 MAP1B MAP2K3 MCM4 MITF MKI67 MSN MTREX MYH9 NCOA2 NDUFB9 NOLC1 NPM1 NQO1 PARP1 PCNP PDIA4 PDPR PFN1 PKM PLAA PLEC PPAT PPIA PPIH PPME1 PRKCSH PRPF19 PSAT1 PSMB5 PSMB6 PYGB RAB14 RAB7A RBM14 RECQL REPIN1 RP9 RPL13A RPL15 RPL27A RPL29 RPL3 RPL35A RPL7 RPL9 RPN2 RPS17 RPS18 RPS2 RPS25 RPS27L RPS3A RSL1D1 S100A10 S100A11 SCAF1 SCP2 SERBP1 SFPQ SH3BGRL SLC25A6 SMC1A SND1 SNRNP70 SRRM1 STIP1 STMN1 SUPT16H TALDO1 TBCA THRAP3 THUMPD1 TKT TMSB10 TPI1 TPM4 TUFM UBA1 VCL VCP XRCC5 YARS2 YWHAB YWHAQ YWHAZ ZMYND8 ZYX

Column: 41420_2025_2856_MOESM11_ESM.xlsx-Peptides-Gene_Names
Genes (794): AASDH ABCD3 ABCE1 ACAA2 ACADVL ACAT1 ACOT13 ACOT9 ACOX1 ACSL3 ACSL4 ACSS1 ACSS2 ACTL6A ACTN1 ACTN4 ACTR3 ACTR6 ADNP AGPS AHCY AHNAK AIMP2 AKR1D1 ALDH18A1 ALDH1A3 ALDH9A1 ALDOA ALDOC ALG5 ANXA1 ANXA5 APMAP APOB APOL2 AQR ARCN1 ARFGAP3 ARHGDIA ARID1A ARID1B ARID4B ARPC2 ASL ATAD2 ATAD3A ATF4 ATL3 ATP1A1 ATP5F1A ATP5F1B ATP5F1D ATP5F1E ATP5ME ATP5MF ATP5MG ATP5PB ATP5PD ATP5PF ATP5PO ATRX ATXN7 AUH B2M BAG6 BAZ1A BAZ1B BCAP31 BCKDK BCL9 BCL9L BLVRA BOD1L1 BRD1 BRD2 BRD3 BRD4 BRD8 BRF1 BRIX1 BUD31 C1QBP CACNA1S CALR CANX CAP1 CASP3 CASP8AP2 CAVIN1 CAVIN3 CBX3 CBX5 CCDC181 CCDC82 CCNH CCNL1 CCNT1 CCT2 CCT4 CCT5 CCT6A CCT8 CD59 CD63 CD70 CDC23 CDC42 CDK1 CDK13 CDK4 CDK5 CDS2 CEBPZ CEP152 CFL1 CHAMP1 CHCHD3 CHMP2A CHMP4B CHP1 CISD1 CIZ1 CKAP4 CLASP1 CLIC1 CLIC4 CLINT1 CLPP CLSPN CLTA CLTC CLU CMAS CNBP CNN3 COPA COXFA4 CPNE1 CPNE3 CPSF6 CPT2 CREBBP CRIP2 CRYZ CS CSRP1 CSRP2 CTDP1 CTNNBL1 CTSD CTTN CUL4B CXXC1 CYB5A CYB5R3 DBI DBNL DBT DCPS DDB1 DDX18 DDX21 DDX24 DDX47 DDX5 DDX55 DEK DHCR24 DHX9 DIAPH1 DIDO1 DKC1 DLD DNAJA2 DNAJC8 DOCK7 DPY30 DPYD DRAP1 DYNC1H1 EAF1 ECH1 ECI2 EED EEF1B2 EEF1D EEF1G EEF2 EFHD2 EIF3D EIF4A1 EIF4B EIF4ENIF1 ELOA EMG1 ENAH ENO1 ENSA EP300 EP400 EPRS1 ERH ERLIN1 ERO1A ERVH48-1 ESD ESF1 ESYT2 ETFA ETFB ETV6 EXOC4 EXOSC9 FASN FAU FDPS FH FLNA FLNB FSCN1 FTSJ3 G3BP1 G6PD GANAB GAPDH GARNL3 GARS1 GATD3 GDAP1 GEMIN5 GLG1 GLI3 GLS GLUD1 GNG5 GOLGA3 GOLIM4 GOT2 GPI GPX1 GRIPAP1 GRPEL1 GSTK1 GSTO1 GTF2F2 GTF2I GTF3C1 H1-0 H1-10 H1-2 H1-3 H1-4 H1-5 H2AX H2AZ1 H2AZ2 H2BC13 H2BC14 H2BC15 H2BC18 H2BC3 H2BC5 H2BC9 H3-3A H4C1 HADHA HADHB HARS1 HDAC1 HDGF HIBCH HINT1 HK1 HLA-DRA HMGA1 HMGA2 HMGCL HMGN1 HMGN2 HMGN3 HNRNPA0 HNRNPA1 HNRNPA2B1 HNRNPA3 HNRNPC HNRNPD HNRNPF HNRNPK HNRNPL HNRNPM HNRNPU HNRNPUL1 HP1BP3 HPF1 HSD17B12 HSD17B4 HSP90AA1 HSP90AB1 HSP90B1 HSPA4 HSPA5 HSPA8 HSPA9 HSPB1 HSPD1 HSPE1 HYOU1 IARS2 ID1 IDH2 IDH3A IFI16 IK ILF3 IMMT ING3 ING4 ING5 INTS1 INTS4 IQGAP1 ITGA3 ITGB1 JADE1 JADE2 JADE3 JAGN1 JPT2 JUNB KARS1 KAT6A KAT7 KAT8 KDM3B KDM6A KHDRBS1 KHDRBS3 KHSRP KMT2A KMT2B KMT2C KMT2D KMT5B KPNA1 KPNA2 KRR1 KYAT3 L2HGDH LACTB2 LANCL1 LARS1 LCLAT1 LDHA LDHB LGALS1 LGALS3 LIG3 LLPH LMNA LMNB1 LMNB2 LRPAP1 LRPPRC LRRC59 MACROH2A1 MAGED2 MAML1 MAP1B MAP2K3 MAP4 MATR3 MCAM MCM4 MCM5 MCUB MDC1 MDH2 ME2 MEAF6 MECP2 MED12 MED27 MED6 MEF2A MEF2D MIF MITF MKI67 MLLT1 MLLT6 MRGBP MRPL1 MRPL12 MRPL20 MRPL47 MRPL53 MRPS15 MRPS18A MRPS27 MRPS9 MRTO4 MSN MTA2 MTHFD1 MTHFD1L MTREX MYBBP1A MYC MYCBP MYH10 MYH9 MYL6 MYOF NAA10 NAA35 NAA50 NAE1 NAP1L4 NASP NCAPH NCBP1 NCBP2 NCOA2 NDUFAB1 NDUFB3 NDUFB9 NES NFIB NMT1 NNT NOLC1 NONO NOP2 NOP56 NOP58 NPM1 NQO1 NR2C2 NR3C1 NSD2 NSD3 NSFL1C NUCB1 NUCLEOLIN NUDC NUDT21 NUMA1 NUP153 OGDH OSBPL5 OSBPL8 OXA1L P4HB PA2G4 PAICS PAK2 PALD1 PALMD PARK7 PARN PARP1 PARVA PAXIP1 PBRM1 PCNA PCNP PCYT1A PDAP1 PDHA1 PDIA3 PDIA4 PDLIM2 PDPR PES1 PEX11B PEX2 PFKP PFN1 PGAM5 PGK1 PHB1 PHB2 PHF5A PHIP PITRM1 PKM PLAA PLEC PLK1 PML PMS2 PNPT1 PODXL POGZ POP1 PPA1 PPAT PPIA PPIB PPIF PPIH PPIL2 PPM1G PPME1 PPP1CA PPP1R10 PPP1R12B PPP1R9B PRDX1 PRDX5 PRDX6 PRKCSH PRKDC PRPF19 PRPF6 PRPF8 PRRC2C PSAT1 PSIP1 PSMA3 PSMA6 PSMB3 PSMB5 PSMB6 PSMB7 PSMC2 PSMC6 PSMD1 PSMD11 PSMD12 PSMD2 PSMD4 PSMD8 PSPC1 PTBP1 PTGES2 PTGES3 PTMA PTMS PUF60 PURA PXN PYGB PYGO1 RAB14 RAB1A RAB7A RACK1 RAD23B RALY RAN RANBP1 RBBP4 RBBP7 RBM14 RBM15 RBM22 RBM25 RBM26 RBM39 RBMX RBX1 RECQL REEP5 REPIN1 RHOC RNF114 RNF40 RP9 RPA1 RPL10 RPL11 RPL12 RPL13 RPL13A RPL14 RPL15 RPL18 RPL18A RPL19 RPL23A RPL24 RPL26 RPL27 RPL27A RPL28 RPL29 RPL3 RPL30 RPL34 RPL35 RPL35A RPL36 RPL37 RPL37A RPL4 RPL5 RPL6 RPL7 RPL7A RPL8 RPL9 RPLP2 RPN1 RPN2 RPS11 RPS16 RPS17 RPS18 RPS19 RPS2 RPS20 RPS23 RPS25 RPS27 RPS27L RPS3 RPS3A RPS6 RPS7 RPS8 RPS9 RRBP1 RRS1 RSF1 RSL1D1 RTCB RTN4 RUNX1 RUVBL2 S100A10 S100A11 S100A16 S100A6 SAE1 SARNP SARS2 SCAF1 SCP2 SEC14L2 SELENOH SEPTIN9 SERBP1 SERPINH1 SF1 SF3A1 SF3A3 SF3B1 SF3B2 SF3B3 SFPQ SH3BGRL SHMT2 SIN3A SLC25A24 SLC25A3 SLC25A5 SLC25A6 SLC35B2 SLC3A2 SLC7A5 SMARCA1 SMARCA5 SMARCC2 SMC1A SMC2 SMC3 SMCHD1 SND1 SNRNP200 SNRNP40 SNRNP70 SNRPB2 SNRPD2 SNRPE SNRPG SOD1 SOD2 SON SOX10 SP100 SP3 SPTAN1 SPTBN1 SQOR SRPRB SRRM1 SRRM2 SRRT SRSF1 SRSF11 SRSF6 SSRP1 STAG1 STIP1 STK10 STMN1 SUB1 SUCLA2 SUCLG2 SUMO2 SUPT16H SURF6 SYNE2 SYNRG TAGLN2 TALDO1 TARDBP TARS1 TASOR2 TBCA TCEA1 TCOF1 TCP1 TERF2IP THEM4 THOC2 THRAP3 THUMPD1 THYN1 TKT TMED4 TMED9 TMPO TMSB10 TMSB4X TMX3 TNIK TOP1 TPI1 TPM4 TPR TRIM28 TRMT5 TSNAX TSR1 TST TTK TUBB TUBB4B TUFM TXNDC5 TXNRD2 TYW1 U2SURP UBA1 UBA52 UBE2V1 UBE2V2 UBN2 UGDH UHRF2 UPP1 UQCRB UQCRC1 URB1 USP3 USP36 USP49 USP7 VAPA VCL VCP VDAC1 VDAC2 VDAC3 VIM VIRMA WARS1 WBP11 WDR36 WDR5 XPO1 XRCC1 XRCC5 XRCC6 YARS1 YARS2 YEATS4 YLPM1 YWHAB YWHAE YWHAG YWHAQ YWHAZ ZC3H18 ZFAND6 ZFR ZMYND8 ZNF207 ZNF512 ZNF532 ZNHIT1 ZYX
